Paper: PMC3936881
Gene lists read by software from the paper's tables and supplementary files (Rummagene). Names were converted to human gene symbols, whatever the organism studied; row order is not kept.

Column: v1.xml-Table_1-Unnamed_0
Genes (34): ABHD2 ACKR3 ANXA3 BLNK BMP7 CALCR CELSR2 CXCL12 CYP26B1 DRAM1 EFEMP1 ELF5 FAM110B GALNT10 IER3 IL17RB MAMLD1 MYBL1 NBEA NR3C1 PDLIM3 PGR PLIN2 PLK2 PTGER3 RAB31 RAPGEFL1 RET RPRM SGK1 SYBU TCF7L1 TNFRSF11B UGT2B15

Column: v1.xml-Table_1-Unnamed_3
Genes (30): BLNK CALCOCO1 CCDC28A CDC6 CITED2 CORO1A EGR3 FAXDC2 HBP1 HMGCS1 INSIG1 KLHL24 LDLR LRP8 MCM10 MVD MVK N4BP2L1 NBR1 NR1D2 NR3C1 PDLIM7 PHLDA2 PIK3IP1 RIN2 SCD SELENOP SFN SLC7A11 TUBB

Column: v1.xml-Table_1-Unnamed_6
Genes (34): ACKR3 BIK CALCR CD55 CDC6 CELSR2 DHCR7 DIAPH2 DRAM1 EFNA1 EGR3 ELF3 ELF5 FAM110B HOMER2 HSPA4L LDLRAD4 LIMA1 MAMLD1 MCM10 MYBL1 N4BP2L1 NBEA NR3C1 PIK3IP1 PLIN2 RAB31 RET RRM2 SHCBP1 SLC29A1 TFPI2 TNS3 TUBB6

Column: v1.xml-Table_2-Unnamed_0
Genes (32): ABHD2 ARSJ BLNK CCN5 COL21A1 CTNND2 CXCR4 CYP26B1 EFNB2 EGR3 FAM110B HOXC4 IL17RB LIMA1 MAMLD1 MGP MYBL1 NELL2 NR3C1 OLFML3 PDLIM3 PLK2 PMP22 SASH1 SEMA3B SERPINA1 SGK1 STON1 SYBU TMEM131L TNFRSF11B UGT2B15

Column: v1.xml-Table_2-Unnamed_3
Genes (33): ASNS ATF3 CA4 CAV1 CEBPG CHAC1 CLGN CXCR4 DDIT3 ELOVL2 FILIP1L FMO5 GALC H2AC8 HBP1 KLHL24 MAFF MATN2 N4BP2L1 NIBAN1 NPY5R PCK2 PDLIM7 PTGER4 RASSF1 RLN2 SELENOP SLC7A1 SLC7A11 SLC7A5 TNIK TP63 VEGFA

Column: v1.xml-Table_2-Unnamed_6
Genes (34): AREG AUNIP BLNK BOP1 CDC6 CORO1A CXCR4 DHRS2 EGR3 FHL2 H2AC17 H2AC8 HBP1 HOMER2 LAD1 LDLRAD4 MATN2 MCM10 MYBL1 MYBL2 N4BP2L1 NELL2 NR3C1 NRGN PLIN2 PLK2 PMP22 RHOBTB1 SEMA3B SLC7A1 SLC7A5 STON1 TMEM131L TNIK
